Paper: PMC10200147
Source: Rummagene, which extracts columns of genes from supplementary tables. Genes are given as human symbols even where the study used another organism, and not in the table's order.

Column: thc-31-thc236029.nxml--Unnamed_0
Caption: (c) are the time-domain and frequency-domain effects of the same EMGdi_clinic processing, corresponding to C**1**  The median frequency and power ratios of EMGdi_raw, EMGdi_STAT, EMGdi_DTF and EMGdi_MES of EMGdi_clinic. The median frequency and power ratios of EMGdi_raw, EMGdi_STAT, EMGdi_DTF and EMGdi_MES were statistically significant, and all pairwise comparisons were significant (P< 0.01)SubjectC1C2C3C4C5C6C7C8C9C10Mean
Genes (8): C4A, C7, C2, C3, C5, C9, C12orf57, C6
